Paper: PMC12521712
Gene lists read by software from the paper's tables and supplementary files (Rummagene). Names were converted to human gene symbols, whatever the organism studied; row order is not kept.

Column: 12672_2025_Article_3699.nxml-Table_2-Genes; 12672_2025_Article_3699.nxml-Table_3-Target
Genes (8): RBFA UCP2 UQCC2 TSPO COX15 GSTZ1 PRDX5 TXN2
